Paper: PMC10877123
Gene lists read by software from the paper's tables and supplementary files (Rummagene). Names were converted to human gene symbols, whatever the organism studied; row order is not kept.

Column: BLOODA_ADV-2023-011324-mmc1.pdf-3-Gene
Genes (11): ASXL1, BCORL1, CBL, CREBBP, DNMT3A, GNB1, JAK2, PPM1D, TET2, TP53, ZNF318

Column: BLOODA_ADV-2023-011324-mmc1.pdf-6-DNMT3A
Genes (10): DNMT3A, EP300, EZH2, KDM6A, PHIP, PPM1D, PRPF8, RAD21, SETD2, SF3B1

Column: BLOODA_ADV-2023-011324-mmc1.pdf-8-TP53
Genes (5): TP53, YLPM1, ZBTB33, ZNF318, ZRSR2
